Gene lists read by software from the paper's tables and supplementary files (Rummagene). Names were converted to human gene symbols, whatever the organism studied; row order is not kept.

Genes (25): APC, AR, ARID1A, BRAF, BRCA1, BRCA2, CDK4, CDK6, CTNNB1, DDR2, ESR1, FGFR2, GNAS, KIT, MET, MTOR, MYC, NF1, NRAS, PDGFRA, PIK3CA, RB1, SMAD4, SMO, TP53
Column: main.nxml-Table_2-Genetic_Region_n

Genes (24): APC, ARID1A, BRAF, BRCA2, CCNE1, CDK4, CDK6, ERBB2, FGFR1, FGFR2, GNAS, KIT, KRAS, MAP2K2, MAPK3, MET, MTOR, NF1, PDGFRA, PIK3CA, RB1, SMAD4, STK11, TSC1
Column: main.nxml-Table_4-Genetic_Region_n

Paper: PMC10832259
